Source: Rummagene, which extracts columns of genes from supplementary tables. Genes are given as human symbols even where the study used another organism, and not in the table's order.

Genes (529): AAMP, ABCC6, ABHD17A, ACTR1B, ADAMTS7, ADCK1, ADCY2, ADCY5, AFG2B, AFG3L2, AGPAT2, AIRIM, AJUBA, AKR1C3, ALAS1, ALDH4A1, ALDOA, ALS2, ALYREF, ANGPTL4, ANKRD23, ANKRD27, ANXA1, APAF1, ARID5A, ARL6IP4, ARL6IP6, ASAP1, ASB3, ASCC3, ASCL2, ASMTL, ASPSCR1, ATAD2, AUNIP, B4GALT2, B9D1, BCL2A1, BCLAF1, BDNF, BICD2, BIN1, BRCA1, BRINP3, BTG3, C1QL1, C3orf38, C9orf40, CA5A, CABIN1, CACNA1B, CACNB1, CALML5, CAMK1, CARD9, CASP3, CASP7, CBFB, CC2D1A, CCDC78, CCDC82, CCDC85B, CCM2, CCS, CD151, CD2BP2, CDC42EP1, CDC45, CDCA5, CDK8, CDKN1A, CDKN2D, CEBPE, CEND1, CENPK, CENPQ, CENPU, CEP15, CEP20, CEP72, CEP76, CHAF1B, CHMP2A, CHMP4C, CHST7, CIB3, CIRBP, CKAP2, CKB, CLDN2, CLIP2, CLN6, CLU, CLYBL, CNNM4, COLEC11, COMMD10, COMMD4, CORO1A, CREM, CROCC, CRYL1, CSTF2T, CTAG1A, CTSD, CTSV, CYBA, CYP11A1, CYTH1, DAPK3, DBNDD2, DCK, DDIT4, DDX49, DEPDC1, DHX30, DLC1, DLL4, DNAI2, DNAJA3, DNAJB5, DNAJC21, DNAJC9, DNM2, DNMT1, DOCK1, DOT1L, DRC3, DSCC1, DSN1, DTYMK, DUSP15, DUX4, E2F8, ECE1, EDF1, EED, EEF1A2, EEF1D, EIF4G1, ELL2, EML3, EMP1, ENO1, EPN1, EPS8L2, ETFDH, EWSR1, EXO1, EXOC4, EXOSC6, EZH2, F10, FADD, FAM151A, FAM186B, FBXW5, FERD3L, FHIT, FKBP2, FLOT1, FNDC11, FOXQ1, FZD1, GAS2L1, GATA3, GET3, GINS3, GJA10, GLOD4, GMDS, GMNN, GNA15, GNL3, GP9, GPD2, GPR37L1, GPX4, GRAP, GRHPR, GRIN2D, GRM4, GSKIP, GUK1, H1-10, H1-4, H2AC1, H3C10, H3C8, HAGHL, HBM, HDLBP, HELLS, HES6, HIPK2, HLA-A, HLA-B, HLA-C, HLA-E, HLA-F, HLA-G, HMG20B, HNRNPAB, HOMER3, HOXA10, HOXA7, HOXB8, HPD, HSD11B1, HSD17B14, HSPA12B, HSPA4L, HYAL2, IFNGR1, IL17RA, IMMP2L, IMPDH2, ING5, INTS11, IQCB1, IQSEC1, IRGC, ITGB1BP2, ITGB3BP, ITIH2, ITM2C, JAK1, JPT2, JRKL, KEAP1, KIR3DL3, KLK2, KRT6C, KSR2, LAMA5, LAMTOR2, LARGE1, LAT, LBX1, LDLR, LDLRAP1, LHPP, LHX2, LIMS2, LMAN2, LRMDA, LRR1, LRRC40, LRRC45, LTBP3, LTBR, MACROD1, MACROD2, MAD1L1, MAGED4, MAGEE1, MAP2K5, MAPKAPK2, MBD3, MCM10, MCM2, MCM3, MCM4, MCMBP, MDFI, MED25, MELK, MFSD12, MGMT, MIGA2, MIS12, MLLT1, MLLT11, MND1, MORC3, MRFAP1L1, MRPL12, MRPL23, MRPL28, MRPL54, MSH2, MT3, MUC6, MVB12A, MXD4, MYBBP1A, MYH13, MYL6B, MYOM2, NCAPG2, NDST2, NDUFS2, NDUFS6, NEIL3, NETO2, NHLH1, NIPSNAP1, NME3, NOC3L, NOL6, NOP53, NPDC1, NPTX1, NR4A1, NRTN, NSMCE1, NT5C, NT5DC3, NUCB1, NUDT14, NUDT2, NUP107, NUSAP1, OAS3, ODF2, OGDH, OMP, OR2T5, OR2Z1, OSR2, OTUB1, P4HB, PALMD, PAQR3, PARN, PBK, PCCB, PCLAF, PCNA, PDAP1, PDLIM2, PDX1, PDZK1IP1, PEMT, PERP, PFDN6, PHLDA2, PHTF1, PIP5K1C, PKIG, PKLR, PKMYT1, PLSCR1, PMEPA1, PMP22, PNMA6A, POLA2, POLDIP3, POLE3, POLQ, POLR1A, POLR2E, PPAN, PPIB, PPIF, PPP2CA, PPP6C, PPP6R1, PRDM9, PRIM1, PRIM2, PRKCG, PRKCZ, PRLH, PRM3, PRPF6, PRR14, PRSS50, PSAP, PSD, PSMC3, PSMD12, PSPH, PTGES, PTPA, PTPRM, PUF60, PUS1, PUS7, PYGM, QSOX1, QTMAN, QTRT2, RAB21, RAB2B, RACGAP1, RAD51AP1, RAG2, RALY, RAP2B, RBFA, RDH13, RECK, RFFL, RFX1, RHO, RMI1, RMI2, RNASET2, RP2, RPL18, RPS14, RPS2, RPS9, RRM1, RRM2, RRN3, RUVBL2, SACK1E, SAFB, SAPCD2, SCN2B, SCNN1D, SDCBP, SEC24C, SEC61A1, SELENON, SENP1, SGSM3, SHLD1, SIPA1L3, SKIC2, SLAMF1, SLC12A6, SLC19A2, SLC25A17, SLC25A29, SLC25A32, SLC25A37, SLC25A6, SLC2A11, SLC35D2, SLC35F2, SLC35G2, SLC37A1, SLC6A8, SLF1, SMAD3, SNRPB, SNX15, SPAG7, SPHK1, SPMIP9, SPRYD7, SPTBN5, SSNA1, ST3GAL3, ST6GALNAC6, STK11, STMN1, STOML2, STRN4, STX10, SUN3, SUPT3H, SURF6, SUZ12, SYNGR2, TASOR2, TBC1D31, TBC1D5, TBCB, TBCD, TEAD2, TEAD4, TEX264, TGDS, TGFA, TGFB1, TIPIN, TK1, TKT, TMEM102, TMEM160, TMPO, TMX1, TNFAIP2, TNFRSF13B, TNFRSF6B, TNNI2, TNNT2, TNNT3, TNXB, TPD52L2, TRABD, TRAPPC6A, TRAPPC9, TRIM54, TRIP13, TSPAN33, TUBGCP2, TUFM, TUFT1, TYMS, UBE2A, UBE2M, UBE2S, UBE2T, UBQLN1, UBXN6, UHRF1, USP1, VARS2, VCX3A, VGLL4, VILL, WDHD1, WDR6, WDR90, WNT1, WWC3, XRCC6, YARS1, ZBTB38, ZDHHC14, ZDHHC6, ZNF180, ZNF211, ZNF26, ZNF304, ZNF326, ZNF443, ZNF45, ZNF511, ZNF529, ZNF550, ZNF598, ZNF607, ZWINT
Column: 1471-2164-9-99-S3.xls-Feuil1-Unnamed_2
Caption: Using these selection criteria, we found 205 genes to be up-regulated and **3**  Additional file 3Supplemental Table 3. List of differentially expressed genes (≥1.5-fold) in cisplatin-treated OC spheroids  Click here for file

Genes (892): AAMP, ABCC4, ABCC6, ABCC9, ABHD14B, ACAA1, ACOT8, ACTR1B, ADAMTS13, ADCK1, ADCY2, ADCY5, ADH5, ADHFE1, AFG2B, AFG3L2, AGAP1, AGBL4, AHNAK, AHR, AHSA1, AIFM3, AK5, AKAP17A, AKAP8L, AKIP1, AKR1C1, AKR1C3, AKT2, ALAS1, ALCAM, ALDH4A1, ALDOA, ALG10, AMBP, ANKRD13D, ANKRD23, ANP32B, ANP32D, ANXA1, ANXA6, ANXA9, APOE, AQP11, ARB2A, ARHGEF15, ARID3A, ARL2, ARL4C, ARL6IP1, ARL6IP4, ARPC1A, ARPC4, ASAH1, ASAP1, ASB3, ASCC3, ASCL2, ASMTL, ASPSCR1, ATAD2, ATAD3A, ATAD3B, ATF4, ATG10, ATG16L2, ATP1A3, ATP2B3, ATP6V0E2, AUNIP, AURKAIP1, AURKC, B2M, B4GALNT2, B4GALT2, BABAM2, BAIAP2, BBS10, BCKDK, BCL2A1, BCLAF1, BCO2, BDNF, BICD2, BICRA, BIRC3, BMF, BRCA1, BRCA2, BRME1, BTG3, BUB1, C1QB, C1QL1, C21orf58, C3orf38, C5, C6orf62, C9orf40, CA5A, CABIN1, CACNB1, CACNG4, CADM1, CALM2, CALML3, CALML5, CAMK1, CAMK1G, CAMP, CAPN11, CAPN5, CARD10, CASK, CASP3, CASP7, CC2D1A, CCDC82, CCDC85B, CCL19, CCM2, CCNB2, CCND1, CD151, CD2BP2, CDC20B, CDC42EP1, CDCA2, CDCA5, CDCA7, CDIP1, CDK13, CDK17, CDKN1A, CDKN2D, CEBPE, CELF3, CELSR3, CEND1, CENPK, CENPU, CEP15, CEP44, CEP55, CEP76, CFL2, CHAC2, CHCHD7, CHD6, CHKA, CHMP4C, CHMP6, CHRDL1, CHST7, CIB3, CIP2A, CIRBP, CITED4, CKAP2, CKB, CKS2, CLDN18, CLDN2, CLDN5, CLDND1, CLIP2, CLN6, CNNM4, CNPY3, CNTN4, COL15A1, COL17A1, COL4A1, COL8A1, COLEC11, COMMD10, COMMD4, COQ2, CORO1A, CORO1B, COX7A2L, CROCC, CRYAA, CRYL1, CSF3, CSNK1A1L, CST1, CSTF2T, CTAG1A, CTDSPL, CTH, CTSD, CTSL, CTSV, CXCL13, CXXC4, CYBA, CYC1, CYP11A1, DAPK3, DAZL, DBF4B, DBP, DCAKD, DCK, DDB2, DDIT3, DDIT4, DDX49, DDX56, DEAF1, DEFB1, DGKG, DHCR24, DHH, DHPS, DHX30, DKK1, DLC1, DLG1, DLL4, DNAI2, DNAJB5, DNAJC9, DNM2, DOCK1, DONSON, DOT1L, DPP7, DPYD, DRC3, DSCC1, DUSP15, DUSP8, DUSP9, DYNC2H1, DZIP1L, ECE1, EDA, EDARADD, EDC4, EEF1A2, EEF1D, EEF1G, EFNA3, EID3, EIF3C, EIF3F, EIF4B, EIF4G1, EIF5A, ELL2, ELOVL4, EMD, EML3, EMP1, ENO1, ENTPD2, EOLA2, EPN1, EPS8L2, ETFDH, EWSR1, EXOC4, EXOSC6, EXT1, EZH2, F10, F11R, FA2H, FADD, FAF1, FAM186B, FAM241A, FANCA, FAR2, FBH1, FBXL18, FBXO5, FBXW5, FERD3L, FHIT, FKBP10, FLOT1, FMNL1, FMNL2, FOSL2, FOXQ1, FUS, FZD1, FZD4, GABARAP, GADD45B, GAL3ST3, GALNT9, GATA3, GBP3, GDA, GIPC3, GJA10, GJC1, GLI4, GLS2, GMDS, GMFG, GMNN, GNA15, GNAQ, GNE, GOLIM4, GOT1L1, GP9, GPC1, GPR31, GPR32, GPR37L1, GPR6, GPS1, GPX4, GRAP, GRHPR, GRK1, GRM4, GRPEL1, GSC2, GSDMD, GSKIP, H1-1, H1-10, H1-5, H3C10, HAAO, HAGHL, HAUS3, HBM, HCAR3, HDAC3, HDLBP, HES4, HES6, HEYL, HIPK2, HK2, HLA-A, HLA-B, HLA-E, HLA-F, HMG20B, HMGA1, HMGCS1, HMMR, HNRNPA2B1, HNRNPAB, HOMER3, HOXA10, HOXB8, HOXC11, HPCA, HPCAL1, HPD, HPS3, HSD17B14, HSFY2, HSPA12B, HSPA1A, HSPH1, IER5, IFI35, IFNA14, IGF2BP1, IGF2R, IL16, IL17RA, IL22RA2, IL26, IL37, ILRUN, IMMP2L, IMPDH2, ING5, INKA1, INPP5E, INSR, INTS11, IQCB1, IQSEC1, IRGC, IRGQ, ISOC2, ITGB1, ITGB1BP2, ITGB3BP, ITIH2, ITM2C, ITPR2, ITPR3, JAK1, KBTBD8, KCNJ13, KCNJ9, KDF1, KHDC4, KIF18A, KIF23, KIF2C, KIR3DL3, KLF13, KLF5, KLHL32, KLK2, KRT6C, KRT85, KSR2, LAMA5, LARGE1, LAT, LBX1, LCE1C, LCMT2, LDLR, LDLRAD4, LDLRAP1, LGALS9, LHX2, LMAN2, LMNA, LMTK1, LONP1, LPP, LRBA, LRCH4, LRMDA, LRPAP1, LRRC15, LRRC40, LRRCC1, LTBP1, MACROD1, MACROD2, MAD1L1, MAF1, MAGED4, MAGEE1, MAGI1, MAOA, MAP2K2, MAP4K5, MAPK12, MAPK13, MAPKAPK2, MAT2A, MATK, MBD3, MCM10, MCM8, MDFI, MDGA2, MED25, MED31, MEX3B, MFAP1, MFSD12, MGAT2, MGLL, MGMT, MICB, MIGA2, MIP, MIPEP, MLLT1, MLLT11, MLPH, MMP20, MORC3, MPPED1, MRAS, MRC1, MREG, MRFAP1L1, MRPL12, MRPL23, MRPL28, MRPL52, MS4A3, MSRA, MT3, MTG1, MTMR4, MVK, MXD4, MYADM, MYBBP1A, MYH13, MYH6, MYO5C, NACC1, NBEA, NCAN, NCAPG2, NDC80, NDUFS2, NDUFS6, NETO2, NHLH2, NIPSNAP1, NKTR, NKX2-8, NLRC5, NLRP12, NMBR, NMI, NNMT, NOL3, NOL6, NOP53, NPAS4, NPSA, NR4A1, NRAS, NRG4, NRTN, NSMCE1, NSMF, NT5C, NT5C1A, NTN1, NTNG2, NUCB1, NUDT14, NUP107, NUSAP1, OAF, OAS3, ODF2, OIP5, OMP, OPN1LW, OPRD1, OR2A1, OR2T5, OR2Z1, OR5P2, OR6K2, OR8G5, OR9I1, OSR1, OSR2, OXT, P3H3, P4HB, PABPC4, PALM2AKAP2, PALMD, PAQR3, PARN, PARP10, PATJ, PBK, PCCB, PCLAF, PCNA, PDAP1, PDC, PDCD2L, PDHA2, PDX1, PDZK1IP1, PEMT, PER2, PERP, PEX16, PEX26, PFDN6, PGCKA1, PHETA1, PHLDA2, PHTF1, PI4KA, PICK1, PIK3R2, PIP4K2A, PITPNC1, PITPNM1, PKIG, PKLR, PKMYT1, PKP4, PLA2G12B, PLAC8, PLCB3, PLK1, PLPP5, PLSCR1, PLXNB2, PMEPA1, PNMA6A, PODXL2, POLA2, POLDIP2, POLDIP3, POLR1A, POLR2A, POLR2E, PPARA, PPARGC1B, PPIB, PPP1R2, PPP1R9B, PPP2CB, PPP6R1, PRC1, PRDM9, PRDX2, PRKAG1, PRKCE, PRKCSH, PRM3, PRMT1, PRSS50, PSAP, PSD, PSMB8, PSMC3, PSMD12, PSTPIP1, PTGES, PTK7, PTMA, PTP4A3, PTPA, PTPN11, PTPN12, PTPRG, PTPRM, PTTG1, PYDC1, PYGM, QTMAN, RAB1A, RAB21, RAB2B, RAB3D, RACGAP1, RACK1, RAG2, RALB, RALY, RAP2B, RCN3, RDH13, REG1B, RFFL, RFX1, RFXAP, RGS13, RHBDD1, RHO, RHOC, RHPN1, RIOX1, RMI1, RNF128, RNF216, RP2, RPA3, RPL10L, RPL6, RPP40, RPS14, RPS19, RPS2, RPS9, RPTOR, RRM1, RSU1, RTL9, RTN4RL1, S100A2, SAA2, SACK1D, SACK1E, SAFB, SAPCD2, SCG5, SCML1, SCNN1D, SDCBP, SDHA, SEC14L5, SEC24C, SEC61A1, SEC62, SENP1, SERPINB11, SERPINH1, SET, SFR1, SFXN4, SGSM3, SH2D1A, SHLD1, SIL1, SIPA1L3, SLAMF1, SLC12A6, SLC17A6, SLC19A2, SLC1A5, SLC25A17, SLC25A24, SLC25A29, SLC25A37, SLC25A6, SLC35G5, SLC37A1, SLC52A1, SLC6A8, SLC7A8, SLF1, SMARCB1, SMARCD2, SNAI2, SNRNP35, SNRPB, SNRPN, SNX15, SNX17, SORT1, SOX10, SOX4, SPAG7, SPATC1L, SPDEF, SPMIP9, SPOCK1, SPTAN1, SPTBN5, SPTSSA, SRD5A3, SRGAP3, SRPK2, SRSF5, SSNA1, SSX2IP, ST18, ST3GAL4, STAG1, STARD8, STIP1, STK25, STMN1, STRN4, STX10, SULT1B1, SUN3, SURF6, SUZ12, SYMPK, SYN1, TAL2, TAS2R60, TAX1BP3, TBC1D21, TBC1D31, TBC1D5, TBCB, TBCD, TBL1XR1, TCF25, TCP11L2, TEAD2, TEAD4, TEX261, TEX264, TFPI2, TGFA, THAP10, THAP4, THOC6, THSD4, TIGIT, TIMM44, TIPIN, TKT, TM2D2, TM4SF19, TMED9, TMEM102, TMEM160, TMEM200A, TMEM38B, TMEM47, TMEM59L, TMIGD1, TMIGD2, TMX1, TNFAIP2, TNFRSF13B, TNFRSF6B, TNK2, TNNI2, TNNT2, TNNT3, TNR, TNXB, TOMM40, TP53TG3, TPD52L2, TRA, TRABD, TRAPPC6A, TREM1, TRIM13, TRIM21, TRIM3, TRIM54, TRIM63, TRIP13, TRPC5, TRPM6, TSC22D1, TSPAN12, TSPAN33, TSPOAP1, TSPYL4, TSSK6, TUB, TUBA1B, TUBB3, TUBB6, TUBGCP2, TUFM, TUFT1, TWF2, TXN2, TXNDC17, TXNRD1, UBAC2, UBE2M, UBE2S, UBE2T, UBXN6, UFL1, UHRF1, ULBP2, UPK3B, UROS, USH1C, USP5, VARS2, VCX3A, VGLL4, VILL, VRK3, VRTN, WDR48, WDR90, WNK2, WNT1, WNT10A, WNT3A, XRCC6, YARS1, YIF1A, YWHAB, YWHAG, ZDHHC14, ZFAND3, ZFP41, ZFPM1, ZIC4, ZNF211, ZNF214, ZNF225, ZNF276, ZNF280C, ZNF284, ZNF304, ZNF326, ZNF425, ZNF443, ZNF483, ZNF511, ZNF529, ZNF541, ZNF550, ZNF555, ZNF569, ZNF646, ZNF701, ZNF768, ZWINT
Column: 1471-2164-9-99-S1.xls-Feuil1-Unnamed_2
Caption: and/or molecular mechanisms involved in drug action and immediate treatment response. A subset of 97**1**  Additional file 1Supplemental Table 1. List of common differentially expressed genes (≥1.5-fold) in cisplatin-, topotecan- and paclitaxel-treated OC spheroids  Click here for file

Genes (242): ABCC6, ACVRL1, ADAMTS13, ADGRL1, AGBL4, ALAS1, ALDOA, ANKRD13D, ANKRD23, ANP32B, AOC2, ARHGEF10L, ARPC1A, ASAH2, ASPSCR1, ATF5, ATF6B, ATG14, ATG16L2, ATP2B3, ATP5F1B, ATP5MK, BAG5, BAX, BCKDK, BLOC1S4, C1QL1, CC2D1A, CCNY, CDC42, CEBPE, CELSR3, CHRDL1, CHURC1, CIRBP, CLASRP, CLDN2, CLTB, CNPY3, COL24A1, COQ2, COX6A2, COXFA4, CTAG1A, CTTN, CXCL13, CYTH2, DAPK3, DBP, DDIT3, DDIT4, DDX49, DHPS, DNAI2, DNAJB5, DOT1L, DRC3, DUSP9, EBPL, EFNA3, EIF4G1, ENO2, EPN1, FAM3D, FBXW5, FGFBP3, FLOT1, FUZ, G6PD, GALNT9, GATA3, GJA10, GPR20, GRM4, GRPEL1, GULP1, H1-5, H2BC12L, HAGHL, HDLBP, HECTD3, HLA-A, HLA-E, HNRNPA2B1, HOXB8, HOXC11, HPS3, HSD17B14, HSPA1A, IKBIP, IL26, IMPDH2, ING5, INTS11, IQSEC1, ITGB1BP2, ITM2C, KCNJ13, KCNJ9, KDF1, KLK2, LAT, LBH, LCE1F, LCE2A, LCE2C, LGALS1, LMNA, LRIT1, LRP6, LRRC4, LTB, LY6E, MAF1, MAPK12, MBD3, MDFI, MDH1, METTL1, MGAT2, MRFAP1L1, MRPL12, MRPL13, MRPL23, MRTFB, MT2A, MT3, MXD4, NFE2L1, NHLH2, NIPSNAP1, NOP10, NRAS, NRG4, NTMT1, NUDT13, NUDT14, ODF2, OR2T5, OSBP, OSBP2, PAQR6, PARD6G, PDAP1, PLK1, PMEPA1, POLR2E, PRKCSH, PRRG2, PSAP, PSD, PSMC3, PTMA, PTP4A3, PUS7, RAB3D, RALY, RBP4, RIOX1, RNF149, RNF44, RPL10L, RPL39, RPS29, RTL9, S100A10, SAFB, SDHA, SEC14L5, SEC62, SET, SLC12A6, SLC25A17, SLC25A24, SLC35G5, SLC37A1, SLC52A1, SLC9D1, SLPI, SNX24, STARD8, SURF6, SYMPK, TAF1L, TAMALIN, TBCB, TBX21, TDRD7, TFG, TIMM44, TINF2, TMED2, TMEM59L, TMIGD2, TNFRSF13B, TNNT2, TNNT3, TNXB, TP53TG3, TPCN2, TRAM2, TRIM21, TSPO, TSPOAP1, TTC28, TUB, TUBA1A, TUBA1B, TUBA1C, TUBA4A, TUBA4B, TUBB, TUBB3, TUBB6, TXN, UBE2M, UBE2S, VARS2, VCX3B, VILL, WNT10A, ZBTB16, ZFP3, ZFP41, ZIC1, ZNF155, ZNF208, ZNF214, ZNF221, ZNF225, ZNF257, ZNF276, ZNF317, ZNF425, ZNF432, ZNF473, ZNF511, ZNF529, ZNF583, ZNF585B, ZNF665, ZNF79
Column: 1471-2164-9-99-S7.xls-Feuil1-Unnamed_2
Caption: to be down-regulated at least 1.5 fold in paclitaxel-treated OC spheroids [see Additional file **7**]  Additional file 7Supplemental Table 7. List of differentially expressed genes (≥1.5-fold) in paclitaxel-treated OC spheroids  Click here for file

Genes (15): AHR, BRCA1, CASP7, COL25A1, EXOC4, GMNN, HLA-E, KCNC1, LY96, MT-CO2, NR4A1, TLR8, TUBA4B, TUBB3, TYMS
Column: 1471-2164-9-99.nxml--Gene
Caption: All sqRT-PCR analyses were performed in samples previously used for the microarray experiments. Table **7**  Semi-quantitative RT-PCR validation of microarray dataBRCA1CASP7COL25A1TLR8COX2SEC8GMNNKCNC1LY96TYMSAHRNR4A1S100A2HLA-ETUBA4TUBB3

Genes (956): AAMP, ABCC1, ABCC4, ABCC6, ABHD13, ABHD14B, ABHD3, ACAA1, ACBD6, ACO2, ACOX1, ACTL6A, ACTL6B, ACTR1B, ADAM9, ADAMTS13, ADAMTS7, ADCY2, ADCY5, ADGRL2, ADHFE1, ADIPOR1, ADK, AFG2B, AFG3L2, AGAP1, AGBL4, AHNAK, AHR, AHSA1, AIF1L, AIFM3, AIG1, AIRIM, AK5, AKAP17A, AKAP8L, AKT1, ALAS1, ALCAM, ALDH4A1, ALDOA, AMBP, AMOTL2, AMPH, ANG, ANGPTL4, ANKRD13D, ANKRD36, ANP32B, ANXA6, ANXA9, AP1S3, APBA3, APOBEC3B, APP, ARB2A, ARID1B, ARID3A, ARL6IP1, ARL6IP4, ARMCX5, ARPC1A, ARPC4, ARPP19, ASAP1, ASCL2, ASMTL, ASPM, ASPSCR1, ATAD2, ATAD3B, ATF4, ATG10, ATG16L2, ATP2B3, ATP5MC2, ATP6V0E2, AUNIP, B2M, B4GALNT2, B4GALT2, BABAM2, BACH1, BAG2, BAZ2B, BBS10, BBX, BCKDHB, BCL2L2, BCL6B, BCLAF1, BCO2, BICD2, BLTP2, BMERB1, BMPR1A, BRD8, BRF1, BRWD1, BTG3, C19orf44, C1QL1, C3orf38, C6orf62, C9orf40, CA5A, CABIN1, CABYR, CADM1, CADM4, CALM1, CALM2, CALML3, CALML5, CALR, CAMK1, CAMLG, CAPN10, CAPN5, CASK, CASP3, CASP7, CBLL1, CCDC47, CCDC78, CCL19, CCNB2, CCND1, CCT7, CD151, CD99L2, CDC14B, CDC37L1, CDC42EP1, CDCA2, CDCA5, CDH2, CDIN1, CDK17, CDK5RAP2, CDK6, CDK8, CDKN1A, CDKN2D, CDS1, CEBPE, CEND1, CENPQ, CENPU, CEP15, CEP170, CEP76, CFDP1, CFL2, CGA, CHCHD3, CHCHD7, CHD6, CHKA, CHMP4C, CHMP6, CHST7, CIB3, CIRBP, CKAP2, CKB, CKS2, CLCC1, CLDN1, CLDN18, CLDN2, CLDND1, CLIC4, CLIP2, CLN6, CLP1, CMSS1, CMTM2, CMTM6, CNEP1R1, CNNM4, CNOT8, COG1, COG5, COL4A1, COLEC11, COMMD10, COMMD4, COP1, CORO1A, COX7A2L, CPD, CRIM1, CROCC, CRY2, CRYAA, CRYL1, CSNK1A1, CSNK1A1L, CSRP2, CSTF2T, CTAG1A, CTBP2, CTDSPL, CTSL, CTSV, CYC1, CYFIP2, CYP11A1, CYP2R1, DAPK1, DAPK3, DBP, DBR1, DCK, DCTD, DDB2, DDIT4, DDX10, DDX11, DDX20, DDX49, DDX56, DEAF1, DENND1B, DHCR24, DHRSX, DHX30, DHX58, DIAPH2, DKK1, DLC1, DLG1, DLG2, DLGAP5, DLL4, DNAI2, DNAJB5, DNAJC21, DNAJC9, DNM2, DNMT1, DOCK1, DONSON, DOT1L, DPP7, DPYD, DRC3, DTX3L, DUSP15, DUSP9, DUT, DYM, DYNC2H1, DYNLT1, DYRK3, E2F8, EAPP, ECE1, EDC4, EDIL3, EED, EEF1A2, EEF1D, EEF2, EID2, EIF2S3, EIF3C, EIF4A3, EIF4B, EIF4G1, EIF4G3, EIF4H, ELAVL1, ELOVL4, ELP4, EML3, ENO1, EOLA2, EPN1, EPS15, ERCC8, ERP44, ETFDH, EWSR1, EXOC2, EXOC4, EXOSC6, EXT1, EZH2, F10, FAF1, FAM151A, FAM199X, FAM217B, FARP1, FBH1, FBXO11, FBXO5, FBXW5, FCHSD2, FERD3L, FHIT, FHOD3, FKBP8, FKBP9, FLOT1, FMNL1, FMNL2, FN1, FNBP4, FNTB, FOCAD, FOXA3, FOXD3, FOXN3, FOXQ1, FRG1, FTHL17, FTL, FTO, FUS, FUZ, FZD1, FZD4, GABARAP, GADD45B, GANAB, GATA3, GBE1, GGA3, GIPC3, GJA10, GJB1, GJC1, GLA, GLS2, GMDS, GMNN, GNAI1, GNAQ, GNB1, GNG8, GNLY, GOT1L1, GPS1, GRAP, GRK1, GRM4, GSKIP, GTF2B, GULP1, GYG2, H1-10, H1-4, H1-5, H2AC20, H2AX, H2AZ1, H3C10, HADHA, HAGHL, HARS2, HAUS1, HAUS3, HBM, HDAC3, HDAC8, HDLBP, HEATR3, HERC2, HES6, HHAT, HIBADH, HLA-A, HLA-B, HLA-E, HLTF, HMGA2, HMGCS1, HNRNPA2B1, HNRNPAB, HNRNPUL1, HOXB8, HS3ST3A1, HSD17B14, HSPA12B, HSPA4L, HSPH1, HUWE1, ICMT, ID3, IDS, IER5, IFITM1, IFITM2, IFNGR1, IFT52, IGF1R, IGF2R, IL17RA, IL27, IL36B, IL38, IMMP2L, INA, INPP4B, INPP5E, INSR, IQSEC1, IRF9, IRGC, ITFG1, ITGB1, ITGB1BP2, ITGB3BP, ITGB5, ITIH2, ITM2C, ITSN1, JAK1, KARS1, KCNJ13, KCNJ9, KCNK3, KCTD10, KDELR1, KHDC4, KHSRP, KIF16B, KIF21A, KIF2C, KIFBP, KIR3DL3, KLF13, KLF5, KLHL21, KLHL8, KLK2, KPNA2, KPNA4, KRT6C, KRT8, KRT85, KSR2, LAMA3, LAMA5, LAMB1, LAMP2, LAMTOR2, LAPTM4A, LARGE1, LARP6, LAT, LBR, LBX1, LCE1C, LCE5A, LDLR, LDLRAP1, LHFPL2, LHX2, LIG3, LIMS1, LMAN2, LMBR1, LMNA, LONP1, LPP, LRBA, LRMDA, LRRC40, LRRC45, LRRC8A, LTBP1, LYRM4, MACROD1, MACROD2, MAD2L1BP, MAFK, MAP2K2, MAP3K20, MAP3K4, MAP4K3, MAP4K5, MAPK7, MAT2A, MBD6, MCU, MDFI, ME1, MED25, MEF2A, MEX3B, MFN2, MFSD12, MGLL, MGMT, MICA, MICB, MICU1, MID1, MINDY1, MIPEP, MLLT1, MLLT11, MLLT3, MMP20, MOB3B, MPLKIP, MRAS, MRFAP1L1, MRPL12, MRPL23, MRPL28, MRPL52, MSRA, MT-ND3, MT3, MTA1, MTUS1, MVK, MXD4, MYADM, MYH13, MYH6, MYLIP, MYOF, N4BP3, NABP1, NARS2, NBEA, NDUFAF2, NDUFB2, NDUFS2, NDUFS6, NDUFS7, NEIL1, NEK2, NEK7, NETO2, NEUROG1, NEUROG3, NHERF1, NHLH2, NIPSNAP1, NKTR, NLRC5, NLRP12, NMBR, NOCT, NOL3, NOL6, NOP53, NPDC1, NQO2, NR4A1, NRAS, NRTN, NSMCE2, NSMF, NT5C, NTN1, NTNG2, NUCB1, NUDT14, NUDT2, NUF2, NUMB, NUSAP1, ODF2, OIP5, OLA1, OMP, OR2T5, OR2Z1, OSR1, OSR2, OXR1, P4HB, PABPC4, PAM, PARN, PARP2, PATJ, PBRM1, PCDHB16, PCNA, PCNX1, PDAP1, PDCD2L, PDHA2, PDSS2, PDX1, PEMT, PERP, PGAM5, PGD, PGM2, PGM2L1, PHKB, PHLDA2, PI4KA, PICK1, PIMREG, PIP4K2A, PITPNC1, PITPNM1, PKIG, PKMYT1, PKP4, PLA2G4C, PLAAT4, PLAGL2, PLEKHF2, PLK1, PLK2, PLOD3, PLSCR1, PLXNB2, PMM2, PNMA1, PNMA6A, POFUT4, POLA2, POLDIP3, POLG, POLR2A, POLR2E, PPARGC1B, PPIB, PPIC, PPM1D, PPM1G, PPP1R2, PPP1R9A, PPP2CB, PRDM9, PRKAG1, PRKAR1A, PRKCSH, PRKCZ, PRKD1, PRKDC, PRPF39, PRR14, PRR15, PRSS50, PRSS8, PSAP, PSD, PSMA4, PSMB7, PSMB9, PSMC3, PSTPIP1, PTGES, PTK2, PTK7, PTMA, PTP4A3, PTPA, PTPN11, PTPN3, PTPRG, PTPRK, PTPRM, PTTG1, PXDN, PYDC1, PYGM, QKI, QTMAN, RAB1A, RAB2B, RAB31, RAC3, RACGAP1, RACK1, RAD51AP1, RAG2, RALY, RAN, RAP2B, RASSF1, RBM26, RBM8A, RDH13, RFFL, RFX1, RHBDF1, RHO, RINT1, RIOX1, RIT2, RMI1, RMI2, RNASET2, RNF103, RNF139, RNF216, RNF6, RNGTT, ROBO1, ROR1, RP2, RPL10L, RPL22, RPL36, RPL39, RPL6, RPLP1, RPP40, RPS13, RPS14, RPS2, RPS29, RPS9, RPTOR, RRBP1, RSRC1, RTL9, RTN4RL1, RUNX1, RUSC1, S100A2, S1PR4, SACK1D, SACK1E, SAFB, SAFB2, SAMM50, SAP18, SAPCD2, SBF2, SCN2B, SCNN1D, SDCBP, SDHA, SEC14L5, SEC24C, SEC61A1, SELENON, SELENOS, SEMA3C, SERPINB11, SERPINH1, SERTAD1, SET, SF3B4, SFXN4, SHISA5, SIL1, SIPA1L3, SLBP, SLC12A6, SLC19A2, SLC25A17, SLC25A29, SLC25A37, SLC25A4, SLC25A6, SLC2A4RG, SLC35F2, SLC37A1, SLC52A1, SLC6A8, SLC9A6, SLF1, SLMAP, SLU7, SMAD3, SMARCB1, SMARCD2, SMNDC1, SMOX, SMYD1, SNCG, SND1, SNRPB, SNRPN, SNX15, SNX17, SOX10, SOX4, SOX9, SPAG7, SPATC1L, SPDEF, SPHK1, SPIRE1, SPMIP9, SPPL3, SPRR2B, SPRTN, SPRYD7, SPTAN1, SPTBN1, SPTBN5, SPTSSA, SREBF2, SRGAP1, SRRT, SRSF5, SSNA1, ST18, ST3GAL4, ST6GALNAC6, STAG1, STC2, STIP1, STK25, STK3, STK39, STMN1, STOML2, STRN4, SULF2, SUMF1, SUPT16H, SUPT3H, SURF6, SUZ12, SVIL, SYNE2, TAF12, TBC1D13, TBC1D21, TBCB, TBCD, TBL1X, TBL1XR1, TCEAL1, TCF12, TCF25, TDG, TEAD2, TEAD4, TEPSIN, TEX261, TEX264, TFPI, TFPI2, THADA, THAP2, THAP4, THOC6, TIGIT, TIMELESS, TIMM44, TIMP1, TKT, TLE1, TLK1, TMBIM6, TMEM102, TMEM135, TMEM160, TMEM167A, TMEM248, TMEM40, TMEM59, TNFAIP2, TNFRSF12A, TNFRSF13B, TNFRSF6B, TNNI2, TNNT2, TNNT3, TNR, TNXB, TP53TG3, TPD52L1, TPD52L2, TRABD, TRAM1, TRAPPC4, TREM1, TRIM13, TRIM21, TRIM44, TRIM54, TRIO, TRPS1, TSC22D1, TSPAN33, TSPAN4, TSPOAP1, TSPYL4, TTC3, TUB, TUBB3, TUFM, TUFT1, TUSC3, TWF2, TXN2, TXNDC17, TXNRD1, UBAC2, UBE2C, UBE2D1, UBE2E2, UBE2M, UBE2S, UBE2T, UBXN6, UFL1, UGGT2, UHRF1, ULBP2, UPK3B, USH1C, VCL, VGLL4, VMP1, VPS13B, WARS1, WASF1, WDR48, WDR81, WDR90, WNK2, WNT1, WNT3A, WWC3, XRCC6, YARS1, YEATS2, YIF1A, YWHAB, ZCCHC8, ZDHHC14, ZEB1, ZFAND3, ZFP3, ZFPM1, ZIC1, ZKSCAN3, ZMPSTE24, ZMYND11, ZNF211, ZNF214, ZNF280C, ZNF318, ZNF326, ZNF503, ZNF511, ZNF521, ZNF543, ZNF569, ZNF768, ZNF92, ZSCAN9, ZWINT
Column: 1471-2164-9-99-S5.xls-Feuil1-Unnamed_2
Caption: Three hundred and sixty genes were up-regulated and 663 genes were down-regulated at least 1.**5**  Additional file 5Supplemental Table 5. List of differentially expressed genes (≥1.5-fold) in topotecan-treated OC spheroids  Click here for file

Genes (73): ADRA1B, AFF3, ARL4C, ASPSCR1, BCL7A, BMP6, CDC42EP1, CXCL9, DAPK1, DOT1L, DRC10, DUSP21, EIF5, ERBB4, EVX1, FAM53C, FGF14, GNA15, GPM6A, GPNMB, HABP2, HK2, HLA-B, HLA-F, HS6ST2, HSPA12B, HSPA1A, IGFBP4, INSR, ITGAV, KIAA0408, MRFAP1L1, MUC1, MXD4, NCAN, NR2E1, NUB1, OR2A1, OR5L2, PACRG, PCLO, PDK4, PER2, PEX16, PIDD1, PITPNM1, PRMT2, PRSS1, PSAP, PSCA, PTMA, PYGM, RAC3, RHBDD2, RRN3, RTN4, SAPCD2, SEC24C, SEC62, SENP2, SERPING1, SETD4, SH3BP4, SLC12A4, SLC16A11, STYK1, SYTL2, TMEM59L, TNNT3, TRPM7, UBN1, USP53, ZNF480
Column: 1471-2164-9-99-S9.xls-Feuil1-Unnamed_2
Caption: study displayed different morphology when grown as spheroids, forming rather compact spheroids (derived from OV-**9**)  Additional file 9Supplemental Table 9. Genes, identified by clustering (the 85 gene list) that are up- or down-regulated in compact OC spheroids in comparison with OC aggregates (≥2-fold, p = 0.03)  Click here for file

Paper: PMC2279123
